Paper: PMC11442966
Gene lists read by software from the paper's tables and supplementary files (Rummagene). Names were converted to human gene symbols, whatever the organism studied; row order is not kept.

Column: 12672_2024_1394_MOESM1_ESM.docx-0-Primary_Prostate_Cancer_Cell_Lines
Genes (10): ALG3, MTX1, OSBPL11, PEA15, PLXNA2, PTGS1, RASGRF2, RPL24, SETX, SULF1

Column: 12672_2024_1394_MOESM1_ESM.docx-0-Metastatic_Prostate_Cancer_Cell_Lines
Genes (9): ATRX, DDX10, FNIP1, MTX1, OSBPL10, RPL24, XPO4, ZNF146, ZNF575

Column: 12672_2024_1394_MOESM1_ESM.docx-0-Breast_Cancer_Cell_Lines
Genes (21): ALG3, ATP6V0B, ATXN2L, CCT6A, CTPS1, DTWD2, ECE2, IL16, MAN2A1, MDH1, MTFR2, NDST1, NT5E, PLXNA2, PPP5C, PTGS1, PUS7, RASGRF2, SNX19, SULF1, XPO5
